Gene lists read by software from the paper's tables and supplementary files (Rummagene). Names were converted to human gene symbols, whatever the organism studied; row order is not kept.

Genes (9): SP7 SP2 SP5 SP4 SP8 SP6 SP1 SP3 SP9
Column: main.pdf-3-Unnamed_0

Paper: PMC9743446
